Paper: PMC7261333
Gene lists read by software from the paper's tables and supplementary files (Rummagene). Names were converted to human gene symbols, whatever the organism studied; row order is not kept.

Column: 4858975.f1.docx-0-Gene
Caption: Supplementary Table 1: primer sequences of the target and reference genes  Click here for additional data file
Genes (14): ATP5F1A, ATP5MC1, COXFA4, NDUFA1, NDUFA13, NDUFA6, NDUFB1, NRF1, POLG, SDHA, SDHB, SIRT1, TFAM, UQCRB
